Paper: PMC7052512
Gene lists read by software from the paper's tables and supplementary files (Rummagene). Names were converted to human gene symbols, whatever the organism studied; row order is not kept.

Column: main.nxml--Protein
Caption: CA once the temperature has reached 98°C in a water bath for 20 minutes (**Table 1**)  Antibodies Used for IHCSOX11CD34CD4CD8CD68CD163p53Anti-rabbit IgGAnti-mouse IgG
Genes (6): CD163 CD34 CD4 CD68 CD8A SOX11
